Paper: PMC7344331
Source: Rummagene, which extracts columns of genes from supplementary tables. Genes are given as human symbols even where the study used another organism, and not in the table's order.

Column: Table_2.DOCX-0-mRNA
Caption: 161 DElncRNAs, 97 DEmiRNAs, and 161 DEmRNAs for the construction of the ceRNA network (**Supplementary Table S2**)  Click here for additional data file
Genes (97): ADCYAP1R1 ALK AMOTL1 ATP2B4 ATP6V0D2 ATRNL1 BEND4 BMP3 CADM2 CD300LG CFL2 CHL1 CHRDL1 CLIC5 CLIP4 CLVS2 COL19A1 COL21A1 CPM CUX2 CYBRD1 EDIL3 ELAVL4 ENC1 EPB41L3 EPHA7 EPHB3 FOXF2 GABRG2 GFRA1 GRIK3 GRIN2A HAND1 HHIP HIF3A IL6R IRF4 ITM2A KIAA0408 KIF5C KLF4 LEF1 LIFR LUZP2 MFAP5 MT2A NECAB1 NEGR1 NLGN4X NNAT NOVA1 NPTX1 NR5A2 OSR1 PAX5 PBLD PCDH10 PHLPP2 PHOX2B PLAU PMAIP1 POPDC1 PRIMA1 PRKAA2 RAB9B RBM20 RGS13 RGS16 RPH3A SEMA6A SEMA6D SFRP1 SGK1 SLC16A9 SLC26A3 SLC2A4 SLC5A12 SLC5A6 SLC5A7 SLITRK3 SMYD1 SYNM SYNPO2 SYT4 TCEAL7 TCF7 TGIF2 THRB TMEFF2 TMEM100 TMPRSS15 TNS1 TPM2 TRPM6 UGP2 UNC5D WDR17

Column: Table_2.DOCX-0-mRNA_1
Caption: 161 DElncRNAs, 97 DEmiRNAs, and 161 DEmRNAs for the construction of the ceRNA network (**Supplementary Table S2**)  Click here for additional data file
Genes (64): ACSL6 ARID3A AXIN2 CAMKV CBX2 CELSR3 COL1A1 COL7A1 CPA4 CXCL5 DACH1 DSC3 DUSP4 EN2 EREG FJX1 FOXG1 FOXQ1 GRHL1 HEPHL1 HILPDA HOXC13 IGF2BP1 IGF2BP3 IL1A ITGBL1 KIAA1549 LIN28A LIN28B LRP8 MACC1 MEX3A MMP11 MYBL2 MYCN PABPC3 PAX2 PAX3 PAX9 PRSS22 PSAT1 RNF182 SALL3 SCD SIX1 SIX3 SIX4 SLC26A9 SLC6A6 SLC7A11 SLCO1B3 SNTB1 SPTBN2 STC2 STRIP2 TGFBI TMEM132A TNFSF9 TP73 TRIB3 TRIM71 ULBP2 VENTX ZIC5

Column: Table_5.DOCX-0-mRNA
Caption: of 14 lncRNAs (Supplementary Table S3), 11 miRNAs (Supplementary Table S4), and seven mRNAs (**Supplementary Table S5**)  Click here for additional data file
Genes (7): ACSL6 DACH1 EREG FOXG1 HIF3A PAX2 SPTBN2
